Paper: PMC12066744
Gene lists read by software from the paper's tables and supplementary files (Rummagene). Names were converted to human gene symbols, whatever the organism studied; row order is not kept.

Column: Table_2.docx-0-Gene
Genes (6): ARHGEF33, FNDC1, SERPINB6, NCKAP5L, CIC, NCOR2
